Paper: PMC10153459 (part 3 of 3)
Gene lists read by software from the paper's tables and supplementary files (Rummagene). Names were converted to human gene symbols, whatever the organism studied; row order is not kept.

Column: supp_gad.350078.122_Supplemental_Tables.xlsx-Table_S5b_Chord_Diagram-Unnamed_7
Caption: Supplemental Material
Genes (832): LSS PGM2 AK3 NDUFS6 ATP5MC2 MAT1A PPP2CB SEMA3B SAMHD1 NOL3 POLE2 CEACAM1 PIBF1 RRAGD FYN POLR2A MIF PNPT1 SLC33A1 ADSS1 CXCL16 COX11 IMPDH1 GYS2 COA1 POLA1 POLE3 ODC1 NUP42 NIT2 DCK MAPDA TPI1 TK1 HDC GOT1 SDC1 POLR2J3 DDC EGLN3 ACSS1 PYGL NDUFA2 SLC27A1 CDKN1A UQCRHL AHCYL1 ACLY STX5 PFAS DNMT3A NUP93 COX4I2 COXFA4L2 ENTPD5 TALDO1 DCTD POLR3GL MVK NDUFA8 MARS2 DNAJC3 TDO2 POLD3 POLR2E CTPS2 MET IDH1 CAD ATF3 TACO1 KDELR2 NME5 GFI1 GLUD1 POLR3D FKBP2 STC1 COX10 DSC2 NDUFC2-KCTD14 GPX8 PPIA ATP5PB LGALS3 BCAT1 MT-ND2 DBH AKR1A1 MT-ND6 NDUFB3 CBS CTPS1 CYB5A TOP1 RANGAP1 PAM POLR2L PMM2 PDIA3 GSTM2 COX14 GNE TOP2A NDUFAF5 MXI1 SEMG1 ABCB6 ACAA1 FAH CBR3 AUH S100A11 AK1 COX6C TM7SF2 NDUFC2 PUDP BCS1L HIBCH UPP2 NSDHL ASS1 ENO2 NUDT15 STMN1 CHST6 ATP1A1 CASP6 AAAS ATXN2 IL13RA1 SDHB DMAC2 COX8A POLD1 UGP2 ALDH5A1 ART3 XYLT2 COX15 UPP1 MTHFD1L BCL2L1 CEBPB GLDC SUCLG1 SDHC VEGFA SURF2 CYC1 NR0B1 PIAS3 MPI POLR2I ATP5PO PRIM1 ECH1 HS6ST2 KIF20A WDTC1 GNPDA1 CXCL8 FH HIBADH GAPDHS FOXRED1 PAXIP1 DNAJB11 MCCC1 POLE4 SAP30 ALDH18A1 TPST1 ATP5F1D TK2 TXNRD1 KIF2A PNP B3GNT6 ERLIN2 TXNIP GYS1 SUMO1 ADH1C TPO G6PD NDUFB2 NDUFA10 NUP98 GUSB POLR2G NDUFS5 POLR2H VLDLR FKBP4 PRIM2 NUDT9 POM121C APRT CBARP NME6 ETFDH NDUFAF7 MDH2 PPEF2 MPST GALE ITPA PLSCR1 COX6A1 CLDN9 NASP RELB CLDN3 FBXO6 NT5C3A MVD RETN SMS FGF19 CANX PBK POLR3C NDC1 HMGCL IDI1 DMAC1 B3GAT3 TPBG AMT AK5 CHST1 GMPPA PIGA GMPPB NDUFS8 CLGN ALDOB ANTXR2 SCAP NT5C1A COL5A1 SDC3 B4GALT7 KCNF1 P4HA2 IGFBP3 STARD4 ANXA5 DCTPP1 DLD MT-ND1 NDUFB8 ORMDL2 GFPT1 GMPR2 PAICS NUDT5 GALK2 NDUFB9 PLOD1 PDHA1 GSDME EPRS1 PSMC4 ACAD9 AK8 AK9 EIF2AK3 NDUFB10 NUP50 ENTPD7 GPC1 MT-CO2 KDELR3 PCK2 GPT VCAN SERPINA12 DUT GAL3ST1 FBP2 AK2 NIBAN1 COA6 ACSS2 FBXW7 FADS2 HSD17B7 DNPH1 PCNA NUP88 POLR1D SEPHS2 MAT2A COX16 APOE CARS1 GFUS GATB MT-ND5 COX7A2L PPAT NDUFAF1 CD9 ATP5F1B POLD4 CNOT7 BPNT1 ABCA2 ISG20 SLC16A3 FDPS HADH TIMMDC1 CALR EHHADH ALDOA ANLN MT-CO1 PDGFA PMVK NUDT18 WARS1 NDUFA11 NDST3 NDUFB5 BHMT COX7C ADA NUP54 B3GNT3 ALDOC SC5D ADSL LCT ASPA DKK3 CPS1 LHPP DKKL1 DDO MT-CYB NT5C2 RARS1 MT-ND3 NDUFB7 NDUFB4 MERTK PLK3 COX4I1 ERLIN1 IRS2 ADH7 ME1 ARTN PRKAA1 MTHFD2L FTCD DHFR H4C11 AGXT TGFBI POLR1H SOD1 SPAG4 DNMT1 BIK POLR3K IER3 SLC25A13 GFPT2 NDUFA13 SUMO3 CCDC3 NDUFS4 COX8C UQCRH POLR3A SEH1L PRAME EFNA3 UPB1 PRPS2 ABAT AOC3 DHODH SPHK1 RBCK1 UCKL1 SCO1 TNFRSF12A NDUFAF4 POLR1E NUP85 NUP160 DHCR7 NDUFB11 MT-CO3 CXCR4 MAT2B LDHA MED24 PDHX AURKA GLUL POLR2J FDFT1 DCN PHKA2 ETFA FAM162A NUP210 POLR1C NUP205 TBCB HS2ST1 CDCA8 OAT ENHO CCNG2 PREB DNMT3L ALDH7A1 NUDT2 TMEM126B NDUFA1 VARS1 POLA2 PYGB TRAP1 GDA OCLN GSR NANP ARG2 GLRX HPRT1 NUDT16 PKP2 UQCC3 SIRT1 ATP5ME MAL2 SLC25A10 CENPA ZNF292 SLC3A2 CLN6 POLR3F FASN TOP2B ECSIT DPYD AMPD3 CYP51A1 MTHFR PFKFB1 AMPD1 POLR2C HSPA5 CHPF COX6A2 MTR CITED2 NDUFAF3 POLR2D ACADVL SLC35B1 NT5M DNMT3B INCENP TP53INP1 SHMT2 COX19 CHKA PROX1 ENTPD3 SIK1 MMUT HK2 PRKCZ ENTPD1 NFKB1 NUDT1 IDUA TFF3 HMMR BMP5 DPYS ZAP70 ATIC CHST2 NT5C TXN CDA CDK1 NUP155 PDGFB XDH LARS2 PCYT2 POLR3H CCPG1 ORMDL3 ASL GSS PPIB PGK1 PGLS GALK1 CLU UMPS TPR B4GALT4 P4HA1 UQCR11 NDUFS3 POLR2B COX5A NUP43 CYP27B1 SLC35A3 SARS1 SQLE CAPN5 PGAM1 TH MTHFD1 COQ10B GPR87 HMGCS1 MAOA CLEC7A TFRC COX5B CHPF2 POLR1B ALDH1A1 NUBPL GPC3 B4GALT2 ELF3 ACADL ANGPTL4 GLS2 SCO2 LDHC ATP5PF UQCRQ TMEM186 ORMDL1 NDUFV1 SGK3 TYMS NDUFB1 AHCY B4GALT1 DDIT4 ATP5MC1 GUK1 ERRFI1 B3GAT1 LHX9 APOC1 NDUFA6 MT-ND4L NDUFB6 PFKP NDUFA5 SNAI1 ENTPD2 ETHE1 TGFA PPM1L CYCS UPRT SESN2 WNT4 MARS1 COX7B2 RRM2B RRM1 ECD CMPK1 CHST12 NME4 NUP35 SDHD IL4I1 MT-ND4 BEX3 DHFR2 ATP5F1E UCK1 SLC7A11 APOC3 TRPS1 POLR1A INSIG1 COXFA4L3 POLR2K ETFB NDUFS2 SUMO2 AURKB AVPR1A LPCAT1 NUDT13 DDIT3 GNAI1 POLD2 PDIA6 PPP1R15A NUP58 PSPH BIRC5 SLC38A2 TMEM97 PKM NDUFAF2 NUP188 IMPDH2 BRCA1 SOX9 GMPR NDUFA9 UQCRFS1 ERO1A ENO1 POLR2J2 LGMN TPH1 PDK3 TGIF1 HMGCS2 COQ10A PHGDH ALG1 OGDH NDUFA3 ARPP19 DPYSL4 PC UQCRC2 SRM COX7A1 NME1 ACO2 NME7 COX6B2 ACAT2 RPE ATP5MF ATF5 AK4 SDHA SRD5A3 B3GALT6 ANG SURF1 RRM2 ANXA13 EXT1 PGAM2 EXT2 CPEB2 GLS EGFR PIAS4 NDUFAF6 HNMT NUP107 NFIL3 ATP5MG HMGCR GLCE NDUFC1 UQCRB AGXT2 POLE AMPD2 ASNS GPER1 PDIA4 COX6B1 AK6 HAX1 COG2 STC2 PLAUR SDHAF4 NUP133 NDUFA12 LRPPRC COX18 TKTL1 NEU1 DLST CMPK2 JAG1 GADD45A GPC4 ANKZF1 AGRN NT5E FUT8 NUP214 G6PC2 PDK4 CYP7A1 NDUFV3 KIF5C ACY3 BMAL1 ACADM FARSB UQCRC1 ADH4 POLR2F PPFIA4 MALRD1 MBD3 AHCYL2 SREBF2 POM121 POLR3B CHAC1 TMCO6 TAT NME1-NME2 ASXL3 NDUFS7 PCK1 ENTPD8 EBP UCK2 ATP5MC3 BMP2 OTC PNMT ADH5 ME2 NUP62 CDT1 SCD ARG1 RANBP2 LDLR DEPDC1 GFAP ALDH9A1 GOT2 CXCL2 FABP5 LPL TXNRD2 GAD1 MIOX ACTG1 UQCR10 ADSS2 MDH1 ATP5PD SDC2 HAL ALDH4A1 CS CANT1 ATP5F1C GART NME2 COX7B ADK RAE1 HDLBP PSAT1 GMPS PYCR1 PPARG CHST4 GCLM NT5C1B GPT2 GCLC ENTPD4 AKR1C3 HOMER1 WDR93 PNRC1 AK7 COX7A2 POLR3G IARS1 SNAI2 GAD2 CD44 CTH COXFA4 ENTPD6 SHMT1 UBE2I GLUD2 NDUFAB1 COX20 CACNA1H NDUFA7 REST SLC37A4 CTNNB1 AGL NME3 NDUFS1 PRPS1 COPB2 NDUFV2 ADORA2B NUP37 SDS NUP153 TYMP ALCAM TRIB3 QSOX1 ADPRM SEC13 MTHFD2 DTYMK DGUOK FUT1 PLOD2

Column: supp_gad.350078.122_Supplemental_Tables.xlsx-Table_S5b_Chord_Diagram-Unnamed_9
Caption: Supplemental Material
Genes (430): NDUFAF2 NCR3LG1 NOLC1 H2AC25 UBE2E2 ADGRA3 MIPOL1 TXNL4A PFKL LDHA SLC16A7 PVR JPT2 NUSAP1 RNF130 MTFR1 CEP70 MNS1 SLC25A19 CCNB1 SLC6A6 LPCAT1 SIX1 CENPM ATP2B1 TGFBRAP1 NEFL H2AC15 PCID2 TDRD3 MTSS2 TAMM41 NUP205 AFG3L2 H2BC11 PHOSPHO2-KLHL23 ZMYND19 DCAF4 SET PKP4 RPL22L1 H4C2 PSAT1 TMEM97 SLC16A1 LONRF2 FERMT1 HMGB1 HTRA1 PPP1R3B LSM3 SLC19A1 UXS1 BIRC5 FEN1 SNX5 SMS COQ2 PDSS1 PLD6 LYAR MRPL23 PSMG1 RALGDS FDPS COL27A1 H2AC11 TFRC MCTP1 LDHB MLLT3 CA9 H2AC12 MANEAL SINHCAF MRPS9 C15orf61 ABCC4 SPIN4 NEK2 PHF19 CHD7 TXN CFAP97 NCAPH POLR1E PHLDA2 H2AC8 PDCD11 SFXN3 MTHFD2 NCAPG CKS2 H1-5 ERRFI1 LARP1B E2F5 LYPLA1 CALML4 TFAP4 ADM PRELID2 HMGB2 DLGAP5 BZW2 H1-3 LY6K SLC38A1 CNNM3 DHCR24 RPIA ARL2 CERS6 URI1 IMP3 POLR3G MCUR1 SLIRP NCS1 PYGO1 HMMR TFDP1 TRAP1 IARS1 POLR3H PTGR3 PLK1 RRP1 SLC6A8 CCNA2 CDKN3 IMP4 CTPS1 PFKFB3 TADA2A KLHL21 AFF3 ENO1 PYGL MLPH PPAT H2BC9 HJURP MMP1 FDFT1 CLN6 FLVCR1 SNRPD1 PIEZO1 MGST1 MND1 POLE4 H3C3 RASA3 LARP1 HADH POLE MACROD1 TMEM131L ZNF664 COA4 ACOT2 KIF2C SLC7A5 SHMT2 L3HYPDH GPHN ENTPD5 MPHOSPH6 SRD5A3 HSPD1 UHRF1 NUF2 ECT2 FBL GXYLT2 METTL26 NETO2 TXNRD1 FXN BUB1 CCT5 HACD3 DNPH1 CDCA3 H2AC4 AATF SPAG5 EBP CHST10 TTLL12 H2BC14 PAICS ADD2 LONRF3 CDK1 LMNB1 PARVB HMGB3 MMAB HSPE1 EIF4EBP1 MEMO1 BCAT1 SLC7A1 RNASEH2B MRPS34 COTL1 IDI1 PDK1 GNPDA1 COX20 TKT SLC39A8 EIF1AX MRPS2 CENPE MXI1 TXNDC5 SREBF2 NEK6 ECPAS CACNA2D4 TK1 RSL1D1 ANP32A RAD54L GYG1 NEIL3 HDHD5 SIGMAR1 RANBP1 ADAM15 SNRPF MZT2B RFC4 AGAP1 SEH1L H2BC13 TEAD4 TMEM70 BHLHE40 EEF2K NDC1 ZNF706 SPC24 ZC3HAV1L DCTD CDCA7L TARBP1 PM20D2 ANKRD36C CYP51A1 NSMAF NUDCD2 B3GALT6 CDT1 DDIT4 RAN PSMA3 FAM162A H3C1 GTSE1 AGPAT5 IMMP2L IGF2BP3 FASN CCNB2 TRIM27 KIF22 ORC1 SLC6A15 SLC25A37 EEF1AKMT1 CHAMP1 IRF2BP2 OXCT1 NOB1 NOP14 SLC39A14 DALRD3 SLC43A3 SSRP1 RIOX2 SGO1 PEMT CBX3 AURKB ACAT2 FAM216A HMGCS1 ACLY PGM1 CARNMT1 HMGCR TMA16 HOXD13 SKP2 H2BC26 GCFC2 AURKA G0S2 CISD1 SFXN2 FOXM1 PAK1IP1 ZNF804A MCM10 DEPDC1 BAIAP2 SLC25A40 ALDOA RNASEH2A CEP15 MAT2A PLPP2 TOP1MT NUCLEOLIN AK4 SGO2 H2BC5 METAP1D KIF21A SLC25A33 DEPDC1B SLCO4A1 PDXK NELFCD GDI2 QDPR ZIC1 TRAF3 GPC6 GPI PARP1 FJX1 ANKMY1 SMARCA4 GCLC SIAH2 GAS2L3 DNMBP GRPEL1 MIF TBC1D9B SMG9 TRIM9 NDRG1 TBCD HK2 CCDC85B CUTC ICE2 NFIL3 GTF3A LRRC58 DIPK2A ADAT2 CEP83 SQLE BCOR STC2 NALF1 WDR17 HEMK2 DHCR7 DBF4 DNAJC6 ABCB9 FAM117B VDAC1 ZBTB25 RBM18 RSAD1 TENT4A SAYSD1 PLXNA1 ANKRD36 RIN1 FOXK2 SPIRE1 CDC25B LSM2 INSIG1 OAF TMEM123 PRELID3A CSE1L POLR2H BNIP3 DCXR MTFR2 ABCB10 SH3BP2 SACK1D ANP32B CA12 SPG21 CDC45 KIF20A METTL5 BOLA3 NUP85 KIF11 LRP8 PRPS2 NT5DC2 NAT10 DDAH1 SFXN4 SORD FANCD2 ARRB1 PRXL2A ASS1 H2AC13 UBE2S MIX23 GSTP1 BCS1L UTP18 USP3 FUS STARD7 TAF4B POLD2 EZH2 MGAT5B PIM3 SNRPA

Column: supp_gad.350078.122_Supplemental_Tables.xlsx-Table_S7_String_clusters-Unnamed_4
Caption: Supplemental Material
Genes (431): LDHB NUF2 H2BC9 CHAMP1 PLPP2 DCAF4 TTLL12 TADA2A SNRPA SGO1 COL27A1 SORD EEF1AKMT1 MIPOL1 POLR3G HDHD5 H1-3 PIEZO1 SACK1D ERRFI1 NUCLEOLIN NELFCD FAM117B MTSS2 HMGB2 BCS1L ACLY SLC6A8 ADAT2 SFXN3 CDK1 CERS6 MLLT3 MAT2A MIX23 FAM216A PRPS2 LSM3 NALF1 METTL26 FEN1 MZT2B TMEM123 ACOT2 PYGO1 SLC25A40 TXNRD1 PYGL IMP3 CACNA2D4 FERMT1 CALML4 SLC38A1 PDK1 BAIAP2 ICE2 PAICS G0S2 OXCT1 H1-5 H3C3 ABCB10 SREBF2 SLIRP EZH2 MTFR2 LPCAT1 H2BC14 KLHL21 MCM10 WDR17 ZC3HAV1L SPIN4 ADM ANKRD36C MNS1 DIPK2A ANKRD36 ZNF804A SMG9 PAK1IP1 RALGDS NEK2 NUSAP1 H2AC13 TENT4A QDPR ZNF664 PDCD11 ECT2 GTSE1 IDI1 FDFT1 BIRC5 KIF20A ADAM15 SMS CHST10 PSAT1 LRP8 PPP1R3B TK1 HSPE1 RIN1 HSPD1 NOB1 PDSS1 ZIC1 FOXM1 NUDCD2 HMGCS1 LSM2 SKP2 CA9 RPL22L1 ORC1 GPI C15orf61 SEPTIN9 SLC6A6 SLC19A1 MMP1 PPAT NCAPG AURKB H2BC13 SPIRE1 NDRG1 AFG3L2 MTHFD2 SGO2 FXN BZW2 ALDOA PDXK NUP205 MRPS34 FBL CSE1L SLC16A7 STC2 POLR2H H2BC11 H4C2 METAP1D AURKA CA12 POLD2 NCAPH RRP1 CDT1 BCOR PGM1 DCTD PRELID3A NCR3LG1 SNX5 PM20D2 GDI2 CFAP97 LYPLA1 ENTPD5 LARP1 TAMM41 HMGB3 FANCD2 PHF19 NDUFAF2 MPHOSPH6 PEMT SLC7A5 NFIL3 DCXR ADD2 MMAB PLXNA1 CEP83 EEF2K SEH1L DHCR7 LYAR TXNL4A ENO1 DNAJC6 DALRD3 RANBP1 KIF22 CDC45 EIF1AX FASN ASS1 TARBP1 H3C1 MND1 PFKFB3 KIF11 BOLA3 DDAH1 CUTC GTF3A ATP2B1 CYP51A1 SFXN2 UBE2S CARNMT1 SPAG5 TRAP1 KIF21A DEPDC1 PARP1 H2AC12 LRRC58 TFRC GSTP1 ADGRA3 AFF3 SRD5A3 AK4 UTP18 IGF2BP3 SQLE RPIA TRAF3 CNNM3 AATF SINHCAF INSIG1 UXS1 GYG1 RIOX2 L3HYPDH LARP1B H2AC8 OAF SLCO4A1 CCNA2 RNASEH2B TOP1MT FLVCR1 CCNB1 GCFC2 SIAH2 LONRF2 LY6K TDRD3 COA4 GNPDA1 SNRPF COQ2 H2AC15 SLC25A19 H2AC11 CDC25B DDIT4 MACROD1 PFKL TKT POLE4 NOP14 RNASEH2A TMEM131L COX20 ECPAS RBM18 NSMAF UHRF1 CEP15 POLR1E ARL2 NT5DC2 TFAP4 CDCA3 HOXD13 TFDP1 DBF4 PRXL2A PSMG1 HMMR DNMBP IMMP2L PVR IMP4 H2BC26 TXNDC5 TBCD ANP32B CCNB2 BNIP3 AGO2 NEIL3 MXI1 KIF2C RFC4 SLC7A1 NDC1 PRELID2 TAF4B LONRF3 TEAD4 CCDC85B TMEM70 SLC25A33 TMEM97 DLGAP5 SSRP1 NETO2 RNF130 MRPS2 CLN6 PIM3 E2F5 HTRA1 TRIM9 STARD7 CEP70 PKP4 FJX1 AGPAT5 DNPH1 FOXK2 MEMO1 FDPS HJURP PCID2 CDCA7L NUP85 RSL1D1 CBX3 MLPH SAYSD1 TMA16 EIF4EBP1 HMGB1 ANKMY1 SPG21 CTPS1 MGST1 BUB1 PSMA3 RASA3 POLE MCTP1 UBE2E2 PHLDA2 GPC6 COTL1 KLHL23 NEFL MCUR1 MTFR1 SET GAS2L3 SIX1 NOLC1 NEK6 URI1 TGFBRAP1 CENPM RAD54L RAN H2AC4 TBC1D9B MRPS9 EBP ZNF706 GCLC MANEAL PTGR3 SNRPD1 CHD7 VDAC1 MGAT5B CCT5 SLC6A15 SLC39A14 SLC43A3 IRF2BP2 NAT10 POLR3H SLC25A37 BHLHE40 ZBTB25 DHCR24 SIGMAR1 LMNB1 PARVB PLK1 SHMT2 GPHN ANP32A TXN FAM162A H2AC25 SH3BP2 CENPE ZMYND19 IARS1 METTL5 HMGCR BCAT1 SLC39A8 ARRB1 CDKN3 H2BC5 SFXN4 GXYLT2 RSAD1 LDHA SMARCA4 HACD3 TRIM27 FUS HADH DEPDC1B SLC16A1 HK2 GRPEL1 MIF USP3 MRPL23 PLD6 NCS1 CKS2 ABCB9 CISD1 ABCC4 HEMK2 SPC24 AGAP1 B3GALT6 ACAT2

Column: supp_gad.350078.122_Supplemental_Tables.xlsx-Table_S11_Genes-Survival-Table_S11_Common_modulated_Genes_and_Patient_Survival
Caption: Supplemental Material
Genes (432): ANKRD36C LARP1B CDC25B FUS DCAF4 FOXM1 OXCT1 METTL5 NETO2 SLC6A6 H2AC12 NUF2 PEMT PPAT ZBTB25 POLD2 RPIA AURKA HMGB2 INSIG1 NALF1 NDRG1 MTHFD2 TOP1MT ANP32A HDHD5 CDC45 NEK2 ADD2 WDR17 MZT2B MIF PRELID2 SLC19A1 GSTP1 NELFCD MGST1 NDC1 CHD7 FANCD2 PFKL ASS1 FEN1 RSAD1 PARP1 TKT MACROD1 DBF4 IGF2BP3 RBM18 CDK1 TRAP1 SH3BP2 LRRC58 AFG3L2 DHCR24 PYGO1 TDRD3 SGO1 BAIAP2 SPIRE1 ANP32B GYG1 POLR3G FDPS BCS1L NEIL3 TMEM123 HMGB3 URI1 POLR3H TMA16 HTRA1 UBE2S CSE1L PFKFB3 TRAF3 TADA2A BNIP3 MTFR1 MCTP1 HSPD1 ARRB1 ENTPD5 CDCA3 ABCB9 MRPS9 TBCA SMARCA4 TXNDC5 DCXR GPHN PDXK MIX23 PDK1 COL27A1 SFXN4 POLE SNRPD1 PSMA3 DALRD3 PVR LONRF2 PLK1 CCNA2 ZNF706 PIM3 H3C1 AK4 SORD MAT2A L3HYPDH HK2 SPG21 TAF4B H2AC13 FAM162A SET MPHOSPH6 RNASEH2B HMMR MIPOL1 CHAMP1 MLPH H2AC4 RAD54L HMGCR NCR3LG1 BCAT1 LY6K SREBF2 MRPS34 RNF130 EBP NOB1 GAS2L3 ALDOA H2BC14 IMMP2L H4C2 SIX1 PHF19 B3GALT6 TFDP1 ABCB10 STC2 LYAR PCID2 SLC25A37 MMAB GPI SMS H2BC26 PM20D2 PKP4 HMGCS1 SLC25A33 SLC7A5 AATF GDI2 LRP8 ATP2B1 SLC39A14 CBX3 LARP1 AGAP1 GXYLT2 CDT1 PAK1IP1 AFF3 IARS1 COX20 LPCAT1 RPL22L1 SSRP1 FLVCR1 FAM117B BOLA3 DNMBP RIOX2 CARNMT1 RALGDS SLC16A7 NFIL3 LYPLA1 CUTC CEP70 PDSS1 SHMT2 SLC38A1 CENPM PRXL2A DHCR7 SPIN4 USP3 SPC24 SLC6A15 MRPL23 ADGRA3 KIF22 SPAG5 TFRC COA4 DEPDC1 PPP1R3B SEPTIN9 OAF ZMYND19 FERMT1 PAICS METAP1D MEMO1 NCAPG SLC39A8 SNRPA CENPE H2BC13 DDIT4 FAM216A COTL1 CKS2 MGAT5B H2AC25 UBE2E2 CNNM3 RIN1 SRD5A3 LDHB TRIM27 MCUR1 GTSE1 IMP3 CEP83 HEMK2 MLLT3 E2F5 ECT2 TTLL12 CERS6 ZNF804A MCM10 H2AC8 TAMM41 H2BC5 HSPE1 NUCLEOLIN H2AC11 BZW2 TXNRD1 MND1 PARVB H1-5 ADAM15 FOXK2 SLC25A19 H2BC11 PHLDA2 NOP14 SNRPF UTP18 KIF20A TGFBRAP1 CYP51A1 BUB1 SLC16A1 SLIRP POLR2H MMP1 H2BC9 ZC3HAV1L QDPR SLC43A3 MXI1 LONRF3 CHST10 KIF21A SLC25A40 TBC1D9B SFXN3 SEH1L UHRF1 COQ2 CFAP97 CA12 DCTD ZIC1 HOXD13 TENT4A ANKRD36 FBL PLD6 SIAH2 MANEAL PYGL SACK1D NSMAF POLE4 DNPH1 UXS1 C15orf61 CLN6 ENO1 PSMG1 ORC1 IMP4 SLC7A1 NUSAP1 LDHA DLGAP5 RANBP1 RFC4 SLCO4A1 KIF2C BHLHE40 CISD1 ERRFI1 GRPEL1 GCFC2 TMEM97 ABCC4 SGO2 DNAJC6 ADM H2AC15 JPT2 GNPDA1 FJX1 IDI1 SINHCAF SNX5 MTFR2 SKP2 EEF2K EIF1AX PRPS2 PLXNA1 RAN MNS1 CTPS1 PRELID3A ICE2 H1-3 NEK6 NAT10 PSAT1 H3C3 SMG9 TK1 GCLC G0S2 LSM3 TMEM70 POLR1E NCAPH BCOR SFXN2 HMGB1 PDCD11 TARBP1 SLC6A8 ACAT2 SQLE TMEM131L METTL26 MRPS2 NOLC1 CA9 DDAH1 SIGMAR1 PHOSPHO2-KLHL23 ACLY MTSS2 HACD3 NUDCD2 RNASEH2A CEP15 EEF1AKMT1 PTGR3 FASN LMNB1 RRP1 FXN HJURP FDFT1 CCNB2 TBCD CALML4 NUP85 CACNA2D4 PLPP2 ACOT2 BIRC5 EIF4EBP1 VDAC1 CCT5 NCS1 SAYSD1 KIF11 NUP205 DEPDC1B NEFL TXN AURKB NT5DC2 ADAT2 AGO2 PGM1 DIPK2A LSM2 CDCA7L ANKMY1 EZH2 GPC6 PIEZO1 HADH TXNL4A GTF3A AGPAT5 RSL1D1 CCNB1 TFAP4 NDUFAF2 STARD7 TEAD4 ZNF664 KLHL21 RASA3 CDKN3 CCDC85B TRIM9 ECPAS IRF2BP2

Column: supp_gad.350078.122_Supplemental_Tables.xlsx-Table_S11_Genes-Survival-Unnamed_4
Caption: Supplemental Material
Genes (156): CYSTM1 POMGNT1 OASL TMEM184C ATXN7L1 OAS2 PLSCR4 PLXNC1 FBN1 RAB3D S100A4 PAGE1 PROS1 FUCA1 SAMD9L FAXDC2 SCN1B PARP9 RRAS RNF213 DHRS1 GANC SORT1 SAMD9 GSN PPIC MAP3K7CL IFI44L IFI6 CTSF CTSZ ATOSB LURAP1L SLC44A1 CD82 CYFIP2 YPEL3 RING1 HEXB CST3 ACER2 SELENOM ABCC3 PCDHB13 LIPH GABARAPL1 DHX58 RAB7B MCOLN1 SYNGR2 BST1 IFIT2 FAT4 LYZ MFGE8 MINPP1 MAN1A1 ARL6IP5 LAPTM4A HSPB8 ERLEC1 RMDN2 ZNFX1 MOGS LAMP2 SLC16A4 ARHGAP31 ATP6AP2 CAVIN1 FAM3C SESN1 FNDC3A LYPD3 PARP14 SLC35H1 FAM76A CSGALNACT1 MAF PSAP SNAPC5 ARID5B GLMP HERC5 PDCD1LG2 DTX3L MAN2B2 NALCN ARID5A THBS3 SAMHD1 CREBRF YPEL5 ZMAT3 NFASC CAPS GBA1 SPARC TMEM9B FBXO32 APOL2 EOGT RGS3 TMEM150C TMEM127 IGFBP6 RSAD2 GSTK1 CTSB NTN4 CNPY4 JHY TRAPPC1 ESYT1 TRANK1 TMEM255A DDX60 MYLK ORAI3 SLC25A20 TAPBPL VAMP5 RTL8C IFIT3 ANTXR1 MIA ZNF365 MMP19 CD55 APLP2 CTSO ZKSCAN1 APOL3 CTSA CSF1 PDGFRL CALCOCO1 KCNH8 SATB1 CENPT OAS1 SPTAN1 MFSD6 KCNN4 SYT11 BMAL1 LAMB2 CPEB2 IFI35 IFITM3 HBP1 WBP1L MMP2 INPP5K ABCA1 GAL3ST4 GNS
